Paper: PMC10926144
Gene lists read by software from the paper's tables and supplementary files (Rummagene). Names were converted to human gene symbols, whatever the organism studied; row order is not kept.

Column: main.nxml-Table_2-Substance_Gene
Genes (6): CDK5RAP2 FAR1 LRPPRC LRRC57 NDUFB9 P2RY4

Column: mmc2.xlsx-dark-red_module-Gene
Genes (67): ABCA1 ABCC5 ACTA2 AGGF1 AIP ALAS1 ANTXRL ASGR2 ATG4A ATP13A2 BEX4 CD86 COL3A1 CT47A6 DDAH1 ERLIN2 FBN1 FBXO38 FUT9 GPAM HBEGF HBM HCRTR1 KLF13 LRRC47 LRRC57 MATN4 MFN1 MYL4 NADSYN1 NCBP2 NFATC2IP NFYB NKX3-1 OR13J1 OR52A5 P2RY4 PA2G4 PCDHA1 PFKFB2 PHYH POLG PRSS1 RAB25 REPS1 SCAMP3 SEC14L1 SLC38A8 SLCO3A1 SMPX SRRM4 SSPN SSX5 SUMO2 TNFSF18 TNNI3 TRIM8 TROAP TTLL4 TUBA3E UQCRHL USP8 VIT WDR91 ZNF410 ZNF630 ZNF784

Column: mmc2.xlsx-midnight_blue-Gene
Genes (62): ACTR5 ANKFY1 ASB13 ASZ1 BOLA2 BRCA2 CD84 DST EID2B ELAVL1 EPHB3 FBXO24 FLT1 FXYD1 GABRD GDPD5 GOLGA7B HAX1 HSD17B1 ISOC1 ITGA3 KIF11 LRIT2 LSM6 MOG MPP1 NDUFC2 NMNAT2 OIP5 OR14A16 OSBPL3 PEX14 PIK3IP1 PIP5KL1 PLAUR PLEKHG5 PRH1 PRKX PSTPIP2 PTAR1 PTGS2 RAB24 RBBP7 RBM4B SAFB2 SCTR SDR42E1 SH3BP5L SLC19A1 STARD10 SYN2 SYT13 TAF6L TMEM106B TMEM225 TMEM92 TNNT3 TRIM75 TSPAN17 ZNF229 ZNF331 ZNF611

Column: mmc2.xlsx-royal_blue-Gene
Genes (30): APLNR AQP4 CHST5 CSAD DBI DDX17 DNAH11 EIF4G2 HAND1 KCNE4 KCTD21 KIF4B LAMA1 LGR4 MAPK1 NIPA1 OR4L1 OR8K3 PKMYT1 PLA2G4A RPL36AL RSPO4 SACK1C SFRP2 SPZ1 TCP1 TMOD1 TXNDC15 ZNF320 ZNF511
